Paper: PMC5556700
Source: Rummagene, which extracts columns of genes from supplementary tables. Genes are given as human symbols even where the study used another organism, and not in the table's order.

Column: v1.xml-Table_1-Gene_name
Genes (56): CNOT4 CPSF4 CPSF4L DHX57 DUS3L HELZ HELZ2 LENG9 MBNL1 MBNL2 MBNL3 MKRN1 MKRN2 MKRN3 NUP42 PAN3 PARP12 PPP1R10 PRR3 RBM22 RBM26 RC3H1 RC3H2 RNF113A RNF113B TIPARP TOE1 TRMT1 U2AF1 U2AF1L4 UNK UNKL ZC3H10 ZC3H11A ZC3H12A ZC3H12B ZC3H12C ZC3H12D ZC3H13 ZC3H14 ZC3H15 ZC3H18 ZC3H3 ZC3H4 ZC3H6 ZC3H7A ZC3H7B ZC3H8 ZC3HAV1 ZC3HAV1L ZFP36 ZFP36L1 ZFP36L2 ZGPAT ZMAT5 ZRSR2
